Paper: PMC12363861
Source: Rummagene, which extracts columns of genes from supplementary tables. Genes are given as human symbols even where the study used another organism, and not in the table's order.

Column: media-2.xlsx-S4-Supplemental_Table_4_Differential_expression_analysis_of_328_p53_target_genes_in_HCT116_p53_-_R181H_-_R181C_-_cells_after_8_hours_of_Nutlin-3a_compared_to_vehicle; media-2.xlsx-S5-Supplemental_Table_5_Differential_expression_analysis_of_328_p53_target_genes_in_HCT116_p53_-_R181H_-_R181C_-_cells_after_24_hours_of_Nutlin-3a_compared_to_vehicle; media-2.xlsx-S8-Supplemental_Table_8_Differential_expression_analysis_of_328_p53_target_genes_in_MCF7_p53_-_R181H_-_R181C_-_cells_after_8_hours_of_Nutlin-3a_compared_to_vehicle; media-2.xlsx-S9-Supplemental_Table_9_Differential_expression_analysis_of_328_p53_target_genes_in_MCF7_p53_-_R181H_-_R181C_-_cells_after_24_hours_of_Nutlin-3a_compared_to_vehicle
Genes (324): ARHGEF3, NTPCR, MLF2, ANKRA2, LRP1, RBM38, EDN2, COBLL1, PTAFR, FCHO2, SCN2A, LPXN, SESN1, MR1, JAG1, PLCXD2, TSPAN11, KSR1, CFLAR, NYNRIN, SLC30A1, NINJ1, DCP1B, REV3L, SNX2, TRIML2, MYOF, ICOSLG, SFN, APOBEC3H, CPEB4, TNFRSF10B, CLCA2, CCNG1, DOCK8, ZNF79, STEAP3, IER5, BTG1, BCL2L1, NUPR1, CYP4F3, FUCA1, RPS19, TNFAIP8, KRT15, TP53I11, MKNK2, ITGA3, IL1B, EI24, SCRIB, CATSPERG, PPM1D, RGS20, TP53, HSPA4L, PPFIBP1, PRKAB2, ACYP2, FBXO22, NLRP1, PRODH, SERTAD1, LIMK2, CAV1, ARC, TP53INP1, PLK3, BMP7, TM7SF3, PAQR7, DUSP5, AEN, PRKX, FAM13C, ACTA2, IGDCC4, BLOC1S2, CASP6, STX6, PRDM1, TMEM63B, IKBIP, NADSYN1, PHPT1, MAST4, TRIM38, PDE4C, AKAP9, EPN3, POLH, INKA2, PTPRU, CMBL, RHOC, CSNK1G1, TSKU, ALOX5, SMAD3, PLCL2, TRIM32, POU3F1, ABTB2, EPS8L2, DUSP11, E2F7, EBI3, CDIP1, TRIP6, PGF, GASK1B, ANXA4, BAX, PARD6G, SDC4, CD82, GDF15, DAPK1, RETSAT, DNAI3, SLC25A45, ABHD4, PRKAB1, HHAT, ENC1, CERS5, BTBD10, DUSP7, ZNF385A, ALDH1A3, HRAS, PHLDA3, YPEL3, KLHDC7A, VDR, TRIM5, RNF144B, FDXR, CAPN2, PLK2, GCC2, BCL6, SERPINE1, RRAD, ETV7, ORAI3, PML, RGS16, TCAIM, MICALL1, DYRK3, ZNF195, RAP2B, TRIM22, SLC44A5, ASCC3, MYBPHL, PERP, APOBEC3C, RNF19B, LRATD2, KITLG, AIFM2, CSF1, RNASE7, PTP4A1, PTPRE, RPS27L, PLEKHF1, RND3, PLXNB1, TGFA, LCE1E, AMOTL1, SLC9A1, RRM2B, NECTIN4, EPHA2, NDUFAF8, SERPINB5, LIF, CYFIP2, RALGDS, FAS, TSGA10, SEMA3B, PGPEP1, ZNF337, TSLIG3C, DDIT4, PCBP4, TRAK1, DDR1, GPC1, CPSF4, ZMAT3, TMEM8B, ARVCF, NOTCH1, PLTP, TEP1, CCDC51, FCHSD2, PANK2, KCNN4, XPC, DDB2, BHLHE40, DNAJB2, GPX1, CLP1, GRHL3, KRT8, ZNF219, RGMA, SESN2, APAF1, ABCA12, TAB3, MRPL49, ISCU, PGAP1, DRAM1, CYRIA, PSTPIP2, CES2, MDM2, ZNF561, MYLK, NFKBIA, SAC3D1, TRAF4, METTL8, MFAP3L, LACC1, SULF2, SCN3B, BTG2, MON2, CLDN1, NHLH2, INPP1, CGB7, AMZ2, CPEB2, BTG3, PANK1, SCN4B, FBXO32, PADI4, TP53I3, COL7A1, SYTL1, CPE, COQ8A, RGL1, EML2, FOSL1, TRIAP1, ATF3, PPP1R3C, SLC4A11, FBXW7, STK17A, EFNB1, SOCS4, RAD51C, CROT, PPM1J, LMNA, ISYNA1, SCIN, GNAI1, LAPTM5, ACER2, HES2, PLXNB2, TEX9, BLCAP, CEL, AK3, DHRS3, EDA2R, TNFRSF10D, SPATA18, MIMS2, TNFRSF10A, PLLP, TLR3, CAVIN2, RABGGTA, NKAIN4, ENPP2, HSD17B3, BBC3, BBS2, FHL2, GPR87, PCLO, DGKA, GLS2, CCDC90B, CCNK, INSYN2A, SLC12A4, S100A2, CHST14, TP73, HES1, MYO6, CDH8, PCNA, UNC5B, GBE1, TET2, LRPAP1, TMEM68, ASTN2, GADD45A, IGFBP7, MCC, VCAN, VWCE
